Paper: PMC11732234
Source: Rummagene, which extracts columns of genes from supplementary tables. Genes are given as human symbols even where the study used another organism, and not in the table's order.

Column: mmc1.pdf-4-Protein
Genes (22): ATP1A1, ATP1A3, CDH13, CDH2, CFB, CP, CTNNA1, DMD, DPYSL2, FN1, HSP90AA1, HSP90AB1, HSPD1, NCAM1, PFKM, PLIN4, SLC25A4, SLC25A6, TF, TGFBI, TGM2, WDR1

Column: mmc1.pdf-5-CKAP4
Genes (27): ANK3, ANXA6, AOC3, APOB, ATP1B1, BCAM, CALR, CCDC88A, CELSR1, CLU, DNM1L, DSCAM, DYSF, F9, FHL1, FLNB, GYG1, HSP90B1, IQGAP1, KIF5B, KNG1, LRP1, LRP6, NIBAN1, PHB1, RAB10, USO1

Column: mmc1.pdf-6-CUBN
Genes (23): ANXA11, ATP5PB, CANX, CAP2, DNM2, DSG2, DUOX1, EFNA2, GPC1, MAP1B, MCAM, OBSCN, PODXL, PPP1CB, PRKAR1A, PRKAR2B, RTN4, RYR2, SCARB2, SLC39A14, SLC8A1, SURF4, TMEM119
